Paper: PMC11880263
Gene lists read by software from the paper's tables and supplementary files (Rummagene). Names were converted to human gene symbols, whatever the organism studied; row order is not kept.

Column: Table1.xlsx-Sheet1-Table_S1_The_DEGs_between_AMI_and_control_samples
Genes (770): AARS1, ABHD14A, ABHD5, ABTB1, ACOT4, ACP3, ACSL1, ACTN1, ADA, ADAM7, ADAM8, ADCY4, ADGRE3, ADGRG1, ADGRG3, ADGRG5, ADM, ADRB2, AGPAT2, AGTRAP, AKR1B1, ALOX5AP, ALPK1, ALPL, ANKRD22, ANKRD33, ANKS1A, ANPEP, ANXA2R, ANXA3, APEX1, APMAP, APRT, AQP9, ARAP3, ARG1, ARHGAP9, ARID3A, ARPC5, ARPC5L, ATF5, ATG16L2, ATIC, ATP11B, ATP6V0A1, ATP6V0B, ATP6V0E2, B4GALT3, B4GALT5, BANF1, BASP1, BCL3, BCL6, BEST1, BEX2, BIN1, BMS1, BNIP2, BPI, BRI3, BST1, BTBD10, C12orf57, C1RL, C3orf62, C5AR1, CA4, CACNA1E, CAMP, CAPZA2, CARD11, CBLB, CBS, CCDC167, CCL23, CCL5, CCND2, CCR7, CD14, CD160, CD2, CD244, CD247, CD27, CD3D, CD3E, CD3G, CD40LG, CD5, CD52, CD55, CD58, CD6, CD7, CD74, CD79A, CD79B, CD81, CD83, CD8A, CD8B, CD93, CD96, CDA, CDK4, CDR2, CEACAM1, CEACAM4, CEACAM8, CEBPA, CEBPB, CEBPD, CFLAR, CHCHD10, CHST12, CHST13, CHST15, CHSY1, CITED4, CKAP4, CLC, CLDN9, CLDND2, CLEC4D, CLEC4E, CLEC4F, CLEC5A, CMTM6, CNIH4, CNST, COPZ1, COX10, COX7C, CPD, CR1, CRIP1, CRIP2, CRISPLD2, CSF2RA, CSF2RB, CSF3R, CSGALNACT2, CSNK1D, CSTA, CTBS, CTSD, CTSS, CTSZ, CX3CR1, CXCL16, CXCR2, CXCR3, CXCR6, CYB561A3, CYB5R4, CYBRD1, CYP1B1, CYP4F3, CYRIA, CYRIB, CYSTM1, DAAM2, DCP2, DCTPP1, DDX24, DENND11, DENND2D, DENND3, DENND5A, DGAT2, DGCR6L, DHRS3, DNAH5, DNAJA3, DNAJC9, DNTTIP1, DOK3, DUSP1, DUSP5, DYNLL1, DYSF, E2F3, EBNA1BP2, ECHDC2, ECHDC3, EEF2K, EEIG1, EGLN1, EIF3D, EIF3F, EIF3I, EIF4B, EIF4E3, ELL, EMG1, ENTPD1, EOMES, EPRS1, ERO1A, ESYT1, ESYT2, ETS2, EVI2A, EVL, EXTL3, EZR, F12, F2RL1, F5, FAM53C, FAM8A1, FAR2, FBL, FBXL13, FBXO31, FCAR, FCGR3B, FCMR, FCRL3, FCRL6, FEM1C, FES, FHIP2A, FKBP11, FKBP5, FLOT1, FLOT2, FLT3LG, FN3KRP, FNBP4, FOLR3, FOS, FPR1, FPR2, FRAT1, FRAT2, FTH1, FYN, GADD45A, GALNT4, GBGT1, GBP4, GCA, GFI1, GIMAP5, GK, GLRX, GNAI3, GNAQ, GNB2, GNG10, GNG5, GNLY, GOT2, GPAT3, GPER1, GPN1, GPR141, GPR160, GPR18, GPR183, GPR68, GPR84, GPX7, GRAMD1A, GRN, GSTM1, GSTM2, GTPBP6, GYG1, GZMA, GZMB, GZMH, GZMK, GZMM, H2AC18, H2AC20, H2AC6, H2BC21, H2BC5, H3C4, H4C8, HAL, HAUS4, HCK, HCST, HDAC4, HEBP2, HECW2, HES4, HES6, HHEX, HIGD2A, HIP1, HK3, HLA-DMA, HLA-DOA, HLA-DOB, HLA-DPA1, HLA-DQA1, HLA-DQB1, HMGB2, HMGCR, HOXB2, HP, HSD17B8, HSDL2, HSP90AB1, HSP90B1, HSPA1A, HSPA6, HSPA8, HSPA9, HSPE1, HSPH1, ICAM2, ID3, IFNAR1, IFNGR1, IFNGR2, IFRD1, IGF2R, IKBIP, IL10RB, IL17RA, IL18R1, IL18RAP, IL1R2, IL2RB, IL32, IL6R, IL7R, ILF2, IMP3, IMP4, IMPDH2, IQGAP1, IQSEC1, IRAK3, IRF2BPL, IRS2, ITFG2, ITGAM, ITGB7, ITK, ITM2A, ITM2C, ITPR3, ITPRIP, JADE2, JPT1, JUNB, KATNIP, KCNJ15, KCNJ2, KDM6B, KIAA0232, KIDINS220, KIF1B, KLF12, KLHL2, KLHL3, KLHL8, KLRB1, KLRD1, KLRG1, KRTAP19-6, KRTCAP2, KYNU, LAG3, LAGE3, LAMP2, LAMTOR3, LAT2, LAX1, LCN2, LDHB, LEF1, LILRA2, LILRA5, LIME1, LIMK2, LIN7A, LITAF, LMNB1, LPAR2, LPAR5, LRFN3, LRG1, LRP10, LRP3, LRRK2, LTA, LTB4R, LY96, LYPD2, MAEA, MAL, MAN2A2, MANSC1, MAP4K1, MAPK14, MAPK3, MARCKS, MBOAT1, MBOAT2, MBOAT7, MCEMP1, MCL1, MCM3, MCOLN2, MCTP2, MDC1, MEGF9, MFN2, MGST3, MICOS13, MIF, MILR1, MMP25, MMP9, MORC2, MOSPD2, MRPL14, MRPS24, MRPS9, MSRA, MSRB1, MSRB2, MTARC1, MTHFS, MTMR3, MTMR6, MTX1, MXD1, MXD3, MYBPC3, NABP1, NACC2, NADK, NAMPT, NAT10, NAXE, NBEAL2, NCALD, NCF2, NCF4, NCR3, NDEL1, NDST1, NDUFA12, NDUFA3, NDUFB2, NDUFB7, NECAB2, NFE2, NFIL3, NIPAL3, NKG7, NLRC4, NLRP12, NME8, NOTCH1, NPL, NQO2, NRBF2, NSFL1C, NSMAF, NSUN7, NT5C2, NTNG2, NUMB, NUP205, NUP88, OCIAD2, OLFM4, OLIG1, OLIG2, OPLAH, ORM1, OSBPL2, OSBPL8, OSCAR, OSGIN2, OSM, OTX1, P2RX1, P2RY8, PACSIN2, PADI4, PANX2, PAQR8, PARP1, PAXX, PBDC1, PCED1B, PCNX1, PDLIM7, PEA15, PEAK3, PELI1, PELI2, PFKFB3, PFKFB4, PFKP, PGD, PGLYRP1, PGM2, PGS1, PHF21A, PHTF1, PIEZO1, PILRA, PIP4P2, PISD, PJA2, PLAAT4, PLAUR, PLB1, PLEKHB1, PLEKHF1, PLIN3, PLOD1, PLPPR2, PLSCR1, PLSCR3, PLXDC2, PLXNC1, PNPLA7, POLD2, POLE3, POR, PPIAL4A, PPP1R15A, PPP1R3D, PPP3CC, PPP4R1, PRAM1, PREX1, PRF1, PRICKLE4, PRKCH, PRKCQ, PROK2, PRPF19, PRSS33, PSG9, PSMA5, PSME2, PSORS1C1, PSTPIP2, PTAFR, PTEN, PTGDR2, PTPN4, PTPRCAP, PTTG1, PWP1, PYGL, PYHIN1, QPCT, QSOX1, QTGAL, RAB24, RAB31, RAB32, RAB33B, RAB5IF, RAF1, RALB, RASSF7, RB1CC1, RBP7, RCN3, REPS2, RESF1, RFLNB, RFX2, RGL4, RGS18, RGS2, RHOBTB3, RHOC, RIT1, RNASEL, RNF13, RNF130, RNF141, RNF144B, RNF149, RNF24, ROPN1L, RP2, RPAIN, RPGRIP1, RPL10A, RPL13A, RPL18, RPL22, RPL24, RPL27, RPL35A, RPL39, RPL4, RPL5, RPS13, RPS23, RPS28, RPS4X, RPUSD2, RRAGD, RTN3, RUBCNL, S100A11, S100A12, S1PR5, SAE1, SAMD3, SAP30, SARM1, SAT1, SBNO2, SDAD1, SDCBP, SDF2L1, SEMA4A, SERINC1, SERPINA1, SERPINB1, SF3A3, SFXN5, SH3BP5L, SH3GLB1, SHKBP1, SIGLEC5, SIPA1L2, SIRPA, SIRPB1, SIRPG, SKAP1, SKAP2, SLA, SLAMF1, SLAMF6, SLC11A1, SLC12A9, SLC16A3, SLC19A1, SLC22A15, SLC22A4, SLC25A37, SLC25A42, SLC26A8, SLC2A3, SLC37A3, SLC40A1, SLC43A2, SLC45A4, SLC49A4, SLC6A6, SLC71A2, SLC9A8, SLC9D1, SLMAP, SLPI, SMAD3, SNN, SNRPA1, SNRPF, SNX27, SOD1, SORL1, SPI1, SPOCK2, SQOR, SRPK1, ST3GAL4, ST6GALNAC2, STAT3, STAT4, STEAP4, STK3, STX11, STX3, STXBP2, STXBP5, SULT1B1, SYTL3, TARP, TBC1D14, TBC1D2, TCEA3, TCN1, TDRD9, TECR, TESPA1, TGFA, TGFBR3, TGM3, THEM6, TIMP2, TLE5, TLR1, TLR2, TLR4, TLR5, TLR6, TLR8, TM6SF1, TM9SF2, TMED3, TMEM109, TMEM120A, TMEM121B, TMEM14A, TMEM71, TMEM88, TMEM91, TNFRSF10C, TNFRSF25, TNFSF13B, TOM1, TP53I11, TPCN2, TPD52L2, TRAPPC2B, TREM1, TREML2, TRIB1, TRIB2, TRIM44, TRPV2, TSEN34, TSEN54, TSHZ3, TSPO, TTC4, TXN, UBE2B, UBQLN4, UBTD1, USB1, USP10, USP15, USP5, UTS2, VCAN, VMP1, VNN2, VPS9D1, VSIR, WDR54, WDR6, XBP1, XPO6, ZBTB4, ZDHHC18, ZFP82, ZFP90, ZMYND15, ZNF185, ZNF281, ZNF329, ZNF337, ZNF395, ZNF438, ZNF467, ZNF516, ZSWIM6, ZYX
